Paper: PMC6304487
Gene lists read by software from the paper's tables and supplementary files (Rummagene). Names were converted to human gene symbols, whatever the organism studied; row order is not kept.

Column: 3979527.f1.xlsx-Table_S1-Table_S1_The_gene_signatures_for_the_6_immune_cell_types_and_functions_analyzed
Caption: Table S1: the gene signatures for the 6 immune cell types and functions analyzed. Table S2: primer sequences used for qPCR analysis. Table S3: correlations between the PLK1 expression levels and the cell cycle activity in 33 TCGA cancer types. Table S4: correlations between the CTA enrichment levels and the cell cycle activity in 33 TCGA cancer types. Table S5: the correlations of PLK1 expression with immune scores. Table S6: the multiple linear regression analysis of the correlations between PLK1 expression and the immune signature by adding the covariate “age”  Click here for additional data file
Genes (10): BACH2, BANK1, BLK, BTLA, CD79A, CD79B, FCRL1, FCRL3, HVCN1, RALGPS2

Column: 3979527.f1.xlsx-Table_S1-Unnamed_2
Genes (118): ACAP1, ARHGAP15, ARHGAP25, ARHGAP30, ARHGAP9, CCL5, CCR2, CCR7, CD2, CD247, CD27, CD28, CD38, CD3D, CD3E, CD3G, CD40, CD48, CD52, CD53, CD6, CD79A, CD86, CD8A, CFH, CFHR1, CLEC2D, CORO1A, CSF2RB, CST7, CYBB, DOCK11, DOCK2, DOK2, EVI2B, F5, FCRL3, FCRL5, FYB1, GIMAP4, GIMAP5, GIMAP6, GIMAP7, GLYR1, GPR171, GPR18, GPSM3, GZMK, HCLS1, HCST, ICOS, IFFO1, IKZF1, IL10RA, IL16, IL2RB, IL2RG, IL7R, INPP5D, IRF4, ITGA4, ITK, ITM2C, KLHL6, KLRD1, KLRK1, LAT, LAX1, LCK, LCP2, LILRB1, LPXN, LY9, MAL, MFNG, MPEG1, MS4A1, MS4A6A, NCF4, NCKAP1L, NLRC3, P2RY8, PAG1, PARVG, PAX5, PIK3CD, PLAC8, PLEK, PRKCB, PRKCQ, PTPRC, PTPRCAP, PVRIG, RIPOR2, SASH3, SELL, SELPLG, SEPTIN6, SH2D1A, SIRPG, SIT1, SLAMF1, SLAMF6, SPNS1, STAT4, STK10, TARP, TBC1D10C, TBX21, TCL1A, THEMIS2, TIGIT, TNFRSF4, TRAF3IP3, TRAT1, VAMP5, XCL1, XCL2

Column: 3979527.f1.xlsx-Table_S1-Unnamed_3
Genes (20): HFE, HLA-A, HLA-B, HLA-C, HLA-DMA, HLA-DMB, HLA-DOA, HLA-DOB, HLA-DPA1, HLA-DPB1, HLA-DQA1, HLA-DQA2, HLA-DQB1, HLA-DQB2, HLA-DRA, HLA-DRB1, HLA-DRB5, HLA-E, HLA-F, HLA-G

Column: 3979527.f1.xlsx-Table_S1-Unnamed_4
Genes (70): ACP5, ACSL4, ADAT2, ADPRH, AHCYL1, ANKRD10, BATF, BCL2L1, CADM1, CASP1, CCR8, CD177, CD274, CHRNA6, CHST2, CHST7, CSF1, CSF2RB, CTLA4, CTSC, ENTPD1, ERI1, ETV7, FKBP1A, GCNT1, GRSF1, HS3ST3B1, HSDL2, HTATIP2, ICOS, IKZF2, IL12RB2, IL1R1, IL1R2, IL21R, JAK1, KSR1, LAPTM4B, LAX1, LAYN, LEPROT, LIMA1, LTA, LY75, MAGEH1, NAB1, NDFIP2, NETO2, NFAT5, NFE2L3, NPTN, PTPRJ, RNF145, RRAGB, SLC35F2, SOCS2, SSH1, SSTR3, TFRC, THADA, TIGIT, TMEM184C, TMPRSS6, TMT1A, TNFRSF18, TNFRSF4, TRAF3, VDR, ZBTB38, ZNF282

Column: 3979527.f1.xlsx-Table_S1-Unnamed_5
Genes (214): ACRBP, ACTL8, ADAM2, ADAM29, AKAP3, AKAP4, ANKRD45, ARMC3, ARX, ATAD2, BAGE, BLTP2, BRDT, CABYR, CAGE1, CALR3, CBLL2, CCDC110, CCDC33, CCDC62, CCDC83, CCNA1, CEP290, CEP55, CIMAP1A, CNOT9, COX6B2, CPXCR1, CRISP2, CSAG1, CSAG2, CT45A1, CT45A2, CT45A3, CT45A5, CT45A6, CT47A1, CT47A10, CT47A11, CT47A2, CT47A6, CT47A7, CT47A9, CT47B1, CT55, CT83, CTAG1B, CTAG2, CTAGE1, CTCFL, CTNNA2, DCAF12, DDX43, DDX53, DKKL1, DMRT1, DNAJB8, DPPA2, ELOVL4, EPPIN, FAM133A, FANCA, FATE1, FBXO39, FMR1NB, FTHL17, GAGE1, GAGE12D, GAGE12F, GAGE12J, GAGE13, GAGE2A, GAGE4, GAGE8, GPAT2, GPATCH2, HEMGN, HORMAD1, HORMAD2, HSPB9, IGSF11, IHO1, IL13RA2, IMP3, KDM5B, KIF20B, KIF2C, KNL1, LDHC, LEMD1, LIPI, LUZP4, LY6K, LYPD6B, MAEL, MAGEA1, MAGEA10, MAGEA11, MAGEA12, MAGEA2, MAGEA3, MAGEA4, MAGEA6, MAGEA8, MAGEA9B, MAGEB1, MAGEB2, MAGEB3, MAGEB4, MAGEB6, MAGEC1, MAGEC2, MAGEC3, MIA2, MORC1, NLRP4, NOL4, NR6A1, NUF2, NXF2, NXF2B, ODF1, ODF2, ODF4, OIP5, OTOA, PAGE1, PAGE2, PAGE2B, PAGE3, PAGE4, PAGE5, PASD1, PBK, PIWIL1, PIWIL2, PLAC1, POTEA, POTEB, POTEC, POTED, POTEE, POTEG, POTEH, PRAME, PRM1, PRM2, PRSS50, PRSS54, PRSS55, PTPN20, RBM46, REC114, RGS22, RNF17, ROPN1, SAGE1, SEMG1, SLCO6A1, SPA17, SPACA3, SPAG1, SPAG17, SPAG4, SPAG6, SPAG8, SPAG9, SPANXA2, SPANXB1, SPANXC, SPANXN1, SPANXN2, SPANXN3, SPANXN4, SPANXN5, SPATA19, SPEF2, SPMAP2, SPO11, SSX1, SSX2, SSX3, SSX4, SSX5, SSX7, SYCE1, SYCP1, TAF7L, TDRD1, TDRD6, TEKT5, TENT5D, TEX101, TEX14, TEX15, TFDP3, TMEFF1, TMEFF2, TMEM108, TMPRSS12, TPPP2, TPTE, TSGA10, TSPY1, TSPY2, TSPY3, TSSK6, TTK, TULP2, XAGE1B, XAGE2, XAGE3, XAGE5, ZNF165
